Paper: PMC6565567
Gene lists read by software from the paper's tables and supplementary files (Rummagene). Names were converted to human gene symbols, whatever the organism studied; row order is not kept.

Column: MGG3-7-e659.nxml--Gene_symbol
Caption: A total of 23 genes were collected from OMIM (Table **1**)  Major depressive disorder core genes collected from OMIMDRD4TPH1HTR2CHTR1DHTR1BMAOBSLC6A4BCRPER3APAF1SLC6A15
Genes (9): TPH2, DUSP1, TOR1A, HTR2A, MTHFR, FKBP5, HSP90AA1, CALCA, CHRM2

Column: MGG3-7-e659.nxml--Gene_symbol_1
Caption: A total of 23 genes were collected from OMIM (Table **1**)  Major depressive disorder core genes collected from OMIMDRD4TPH1HTR2CHTR1DHTR1BMAOBSLC6A4BCRPER3APAF1SLC6A15
Genes (11): DRD4, BCR, SLC6A15, TPH1, PER3, APAF1, SLC6A4, HTR2C, MAOB, HTR1B, HTR1D

Column: MGG3-7-e659-s001.docx-0-Gene_Symbol
Caption: the prioritized gene was, 143 DEPgenes were identified with a threshold of 0.848 (Table **S1**)  Click here for additional data file
Genes (45): SP4, SLC17A6, SGK1, ACE, SLC17A7, GRIA4, SLC18A2, NTRK2, RGS4, SLC6A4, APOE, ADRA2A, NTRK3, ABCB1, MTHFR, PTPRG, GRIN2B, PDE9A, PCLO, CNR1, HTR2C, PDE11A, TAAR6, ARTN, CHRM2, SAT1, MAOA, ADCY7, NR3C2, NGFR, GRIA2, CHL1, RORA, TPH1, PROKR2, FKBP5, NPY, GABRA3, NOS1, CYP2D6, HTR2A, ANKS1B, GPR50, PDE1A, GDNF

Column: MGG3-7-e659-s001.docx-0-Gene_Symbol_1
Caption: the prioritized gene was, 143 DEPgenes were identified with a threshold of 0.848 (Table **S1**)  Click here for additional data file
Genes (46): DRD2, GABRA2, TPH2, BDNF, DRD4, HTR1A, SLC6A15, CREB1, GRIK2, HTR3B, DRD3, CRHR1, GRM7, CACNA1C, CPLX2, COMT, WFS1, SLC1A2, GRIA3, HTR3A, SLC1A4, GSK3B, GRM3, WDR26, GRIK4, TACR1, M6PR, CRHR2, P2RX7, GNB3, ZNF804A, EHD3, NCAM1, GAD1, DRD1, CLOCK, GAL, CRY2, UCN3, RNF123, UST, HTR1D, DTNBP1, GMIP, HTR6, GRM2

Column: MGG3-7-e659-s001.docx-0-Gene_Symbol_2
Caption: the prioritized gene was, 143 DEPgenes were identified with a threshold of 0.848 (Table **S1**)  Click here for additional data file
Genes (27): SLC6A2, ANK3, PDLIM5, HTR1B, DAOA, MYT1L, PLXNA2, DCANP1, CC2D1A, GLT8D1, NR3C1, S100B, CRHBP, TSNAX, NALF1, ITIH3, BICC1, PIEZO2, SEC14L5, SYNE1, S100A10, OPRM1, FKBP4, AVPR1B, DISC1, LSAMP, SLC6A3
